Source: Rummagene, which extracts columns of genes from supplementary tables. Genes are given as human symbols even where the study used another organism, and not in the table's order.

Genes (1807): RAPGEF6 ERBB3 ARL2 SPIRE1 PATJ CD1D FKBP4 SLIT2 TALDO1 DFFB PRIM2 HK1 LRPAP1 CLK2 KHK HGFAC S100A1 RAB11A ADORA2A UBC TPP1 EIF4E GPI RNH1 ACOT2 AFAP1L2 ATG12 GATA3 PRPSAP2 LIPF PFKFB3 HMOX2 GRIK1 F11 MAP2K4 HSPA1A PPP2R5C GABARAPL1 TIMP1 C1QB PLCG2 USP14 MMP8 PIP H2AC4 NR3C1 AP3D1 RNASEH1 CIDEA ARHGEF25 NR1H2 SENP2 SUMO1 FGA CDC25A P4HA1 GSN GSTM2 XPO1 PAPSS1 VPS4B HNRNPC POLG ZBTB33 EHMT2 KDM1A RAP1A CD8A TRIM37 NNMT EEA1 POLB EPS8L2 UBE2B IGF1 SF3A3 TNNC1 SOS1 AR CPEB3 IL1RN RAB5B CASC3 DFFA MSL2 HLA-DOB IL23A RAVER1 ESR1 RHOQ FSTL3 ITPKA TRAPPC6A C1QC PPT1 UBE3A OGG1 YY1 HNRNPL CRYAB RPS27A PIWIL2 TRAPPC3 VCAM1 BCL6 NEDD9 IL4 RXRG ADH7 ACACB CFTR TIA1 ACVR2B IRAK2 HYDIN GADD45G CSF2RB GPC1 SLC3A2 RIGI NADK RBBP4 MPP1 SSB CEL CCL5 MTOR HSP90AB1 S100A3 MSN FBN1 IFNG KHSRP RAP1GAP ANGPT2 KLK3 MSH2 FRAT1 PAX6 FYRD1 UBE2I EPS15 SOCS6 PPIB LIG3 APOA1 CDC37 DNAJB1 ITGAL CNTN3 TSG101 MBNL1 TNFSF10 RTF1 FGFR3 TNFRSF1A VPREB1 PAPSS2 PC RECQL AIMP2 CD2BP2 PTPRM NCOR2 ITPK1 KIT ITK TRIP4 HMGCR FCN1 TERF1 JAK3 TGFBR1 PDK4 HRAS KCNIP3 CFH SFTPD LGALS3 ESR2 IFNAR1 ADRB2 RPA3 BIRC2 PARP14 NCR1 CCNK PKP1 IMPDH1 MMP9 ARHGEF11 DNAJC3 TCERG1 CAMK1D ADSL SEC24A CASP2 SNRPD3 SNRPB2 TPSB2 HEXA TGFB1 IFNL1 ADH1B TGM2 RRP8 TRAF2 MDC1 DHX9 MIF DCTN1 GLB1 SRP54 CHEK2 NAMPT RALA CTDSP1 PPIH AGER NFYB GHR NR2F1 MAP3K7 COL4A2 RIMBP2 EPHA7 VAV2 SDCBP CENPA CCND1 MTMR2 IL34 UBE2D2 NTRK1 NDRG2 HSF1 PARN VPS36 LTF PPP3R1 PRKCQ PIR F8 ZBED1 AIF1L ATL1 PRSS1 JUP FNTB PLAU DNASE1 FSHR SIGLEC7 MSL3 BPGM TYMP PLXNB1 KCNK1 CGB1 ACADS GNMT BCAR3 GFRA3 ISG15 PLS3 OBSCN DPEP1 FABP1 RARB ADAMTS4 CTH F2 CTCF ELOB PPP1CC MACROD1 AGAP2 HINT1 COL18A1 IGF2 FMR1 SOD2 BMPR1A RRM2 PRDM1 PDE2A TPSAB1 PLCG1 F3 IGF2R EPAS1 GSTM1 PAH HBD NUDT6 SET TPI1 DDX3X LANCL1 SRM DDB2 POU2F2 GJB2 AXIN1 PTPRC RBPJ GC UBE2D3 ARID1B PARK7 SEC13 IL12B ITGAV TRIP10 ANXA5 MANF CDK2 GP6 REG1A CYP11A1 GTF2F1 PTPA MTCP1 UCHL1 IMPA2 CDK9 CLOCK SASH1 H3C1 IFI16 TBX1 PLEK RBBP9 CD47 PLAT HLA-DPB1 MPG AKT1 FABP4 CKM CSNK2A2 CDK16 POLA2 RAB4A CSNK1D SCAF8 CLK3 TSN KDM2A ANK1 INHBA SYT1 UPF2 HLA-E H3-5 FKBP1B PTPN9 CRAT NMNAT1 GDF2 IL10 SERPINA1 ARHGAP32 TP53BP1 SERPINA5 TBX5 GAMT FGFR2 MASP2 HSD17B4 GH1 NUDT21 OGT NRAS CCL21 GALNT2 TAX1BP3 SORD CD80 DLG4 FLNC PPM1A CLIC2 H3C15 PIK3R1 TGS1 HBG2 TOB1 BACH2 FCGR3B GFPT1 ASH1L BRAF N4BP2 LILRB4 IHH COMMD1 DPP3 KLHL2 PDLIM4 FGG HLA-DQB1 MTHFS PPIA ARG1 MAD2L1 MAPK3 DPP4 PTPRB FCGR2B MTAP TDG PADI4 NHEJ1 CDKN3 NFASC PDXK VEGFA GTF2E2 PDE9A VPS4A LPXN MSH3 CCNH SNRPD2 QPCT SNCA GALNS PTBP1 RET ALAD ITGB4 SRF APBB3 MITD1 BROX PIN1 PRKAG1 CSF1R C8G BST2 AKR7A2 MAST3 IGHMBP2 PKLR S100A6 HDAC8 CHD1 ADH1A NCR3LG1 RNASE2 PAK1 HPRT1 CD59 HEXB CTPS1 AIP MAST2 SUMF1 PRKCB APEX1 FCER1A BRD1 RORC KPNB1 IL1R1 APOE H3-3A KDM8 CSF2 RCC1 NKTR KDM6A PPP2CA PEX5 REN UPP2 SCLY RNASE3 PDHB HTRA2 CCL4 CMPK1 PRKCI BMP7 HTT INS-IGF2 IRF3 SNRNP200 CTSB ZFP36L2 POLD2 PGAM1 BDH2 SNRPF RPS6KB1 RAMP1 BACE1 GPSM2 C1R PLCB3 HLA-DRB1 C7 PTPN7 IMPDH2 PF4 CST5 NXF1 CD4 EPHA2 CAMK2B LDHA APBB1 FGF8 MMUT FDFT1 GMDS SEPTIN3 SYK FXR2 PDE6C PRPS1 EGFR DPF3 RAB5A DLG1 STS UBE2V1 PRNP EIF3J ATRX PRSS3 ZMPSTE24 PLAAT3 GSPT1 S100B GRK6 MSH6 TK1 PI3 TGM3 CASP1 ARSB APCS CDH1 HMGCS2 PDHA1 ANXA2 IFNAR2 CXCL12 PTPRZ1 BCL2 SNX33 SKIL SKP1 MOCS3 FCGR2A SNRPE PDIA3 TJP1 PLAAT4 SKI TKT SYNJ2 CAMK2G NR1H4 AKR1C2 GP1BA UBE2L3 RBP4 ADH4 GDNF GYG1 KMT2A IL5RA INPP5B FKBP5 CAPN2 CHD7 FOXO3 KDM5D WT1 NRP1 AIM2 EED SUPT5H HLA-C SERPINB5 CALM1 MAP1LC3B IL2RG KLK7 RRM2B UBE2D1 PRDX5 TOP1 ANXA8 LMNB1 H2BC11 KARS1 OBSL1 MDM2 FHL2 CDC34 ITSN1 BRDT UBB PCNA CFD SERPINE2 EFNB2 PROC RXRA FGFR1 RGS10 ITGAM SULT1B1 HGS RAD9A TACR1 GBP1 ZAP70 IL2 RNGTT LCK CUTC ACE2 CASK NFRKB GAPDH GP1BB CASP8 CUL1 CSF1 NPPC PHF8 CRYGD SMG6 HLA-DMA HSD17B8 ACAT1 MMP13 TGFA TRADD BIN1 PGR PRG2 ASL KAT5 PARP1 HBB PABPC1 CNTF GAD1 AHCY STAT1 ARFIP2 PNPT1 CRYM BCL9 PRKAR2A SQSTM1 CYP51A1 PVR FGF2 RPA1 AMBP CASP3 SMARCA2 CD2 NR1D2 EXOSC8 TAF5 TAB1 FGB USP13 NTRK3 ERBIN POLK EIF4A3 FLT3LG ITGB7 PLXNC1 PRL MAP2K5 RAB1B L3MBTL3 GSK3B HPD IL6 PKD2 CHKA TOPBP1 INS PTPRN CYLD USP8 CAT ADAM17 ADPRS GUSB TNFSF13B GOLGA4 LPA NRP2 GEM CAMK2D RBM5 SPTBN2 HBZ VDR BRD3 SREBF2 GRM5 APC PDE4D PIK3C2A GLO1 RBKS NT5C2 CSNK2B PRTFDC1 DUT HERC2 TIMP2 SNRPG AK1 ABLIM3 CDK4 LIMS1 DCUN1D2 TULP1 CYP3A4 CCL24 PYGL PARVB PLK1 NCAM2 PLA2G2A CFB PDCD6 VTI1B H3-4 SATB1 NF1 PLAUR CD3D KAT2A CD209 RHOA AXL ME2 PDPK1 IGF2BP1 CA12 MAPK11 TUB MAPK8 HASPIN CCNB1 C2 SUMO2 PIP4K2B MAGI3 NR1I3 GMPS CUL4B RRM1 HBE1 ZKSCAN5 S100A4 TLR1 GEMIN6 SND1 MAGOH GNB1 APOH CR1 UBE2W DDX39B KCNMA1 GLA ACTN4 EIF2B1 CTNNA1 CRYBB1 HCFC1 GCH1 ACACA PRKACA PLA2G7 IL19 PROS1 PTPRG IL7 CREBBP KYAT1 TIRAP PPP2R1A ACP5 DCC KDM5A EREG DOCK1 CXCL8 IFNGR1 DYNLL1 GMFG ERBB4 CKB BIRC7 DHFR APAF1 SNRPA RXRB GM2A H3-7 ITGA4 BMAL1 XIAP SIRPA NCK1 HGD SPTAN1 KIF11 MDM4 S100A8 DDB1 PIP4K2C RBP2 ACVR2A CDKL1 SVIL NFKB1 ROCK1 RGS3 PPARD CBX6 UBA3 DCUN1D3 CTNNB1 PRDX4 C8B RAD51 SMAP1 CTSS MAPRE1 MLLT3 FGF10 AAMDC ZNF593 ATXN7 GRB2 SULT1C2 SEC22B BRD2 EPHA3 HGF DAPK3 TFPI2 CAND1 RFXANK F13A1 ALOX5AP PRKRA DSP GFUS HARS1 MASP1 MMP1 HMGCL ATIC PRMT3 THRA CIAPIN1 HLA-B PDK1 RPL10 YWHAZ HDAC4 LRP6 TBX3 TDP1 DPP6 MTERF1 TBC1D4 TLE1 SRP19 PNMT UNC119 NCBP1 DGUOK ADAT2 CFI CTSK AMY1A MAPK7 SULT1E1 LIG1 AKAP13 CBX7 APBA1 TTR GSTP1 XRCC4 CA2 CD40LG PPIL3 CDK5R1 NCAM1 STAR BRPF1 C4A CISD1 FKBP1A EIF4A1 SIRPB1 RAD1 SRC APLP1 KLRK1 LCN1 PCSK9 MCPH1 HLA-G RORA IL2RB SPTBN1 SPTB KLHL11 EP300 DDAH1 ACLY CTNND1 GINS1 RPA2 FCN2 ITGA5 TMX1 CASP9 SCO1 FYN BTLA RAPH1 TNK2 PDE3B F9 WARS1 GALK1 ADSS2 PHF2 HNF1B CASKIN1 THOP1 ATP6AP2 FCGRT AIFM1 VWF BARD1 SERPINA3 NR1I2 SH3BGRL PTPN11 UBL4A LGALS8 SF1 FSCN1 LDLR BCKDHB PNP CAPN1 PDK2 QPRT PSPH UHRF1 CSTA TRIM5 PDK3 RAB28 MPO RAB21 RAB4B C4B FCER2 IFNA1 RAD23B GLS XPA UCHL3 CD14 SULT4A1 PIK3CG THPO MYBPC2 IDH1 STAM B3GAT1 CYP2E1 BCAT1 RBX1 DDC PDE4B NOS2 BTN3A1 EBF1 TTN ZNF473 PPP5C XRCC5 SNRPD1 AMPH CETN2 EYA2 RBM12 FST SERPINE1 PTPRT MCEE BAX ARL1 SEMA7A KIR2DL2 PRPF31 ALDH5A1 CTLA4 GATM SMYD2 DNMBP OS9 SEPTIN7 C4BPA AGFG1 ALOX12 MCTS1 RAB6A PRC1 FLNA USP5 TXNDC12 LIG4 AFDN PSAP SENP7 MME TFRC DCXR STRADA BTN3A3 QSOX1 CLEC3B TP53I3 CRP C3 JAK2 FNTA CDK8 SELP OASL NOTCH1 MYD88 DBT MAP2K1 TNS2 CSK FES DLAT SNUPN MAPKAPK2 DUSP14 OTUB1 DAPK1 AOC3 APOBEC3C BDNF MCL1 MMAB MPZ TLR5 PDE6D TBCC MX1 PTK2B ACADM CYFIP1 THRB SMARCA4 UBE2V2 PPP2R2A FAU ENO2 DHH ETS1 GABARAP BBOX1 BMPR1B MIA SF3B1 NCK2 FSHB UBE2M ATAD2B TGFBR2 SPTA1 IGFBP5 CLPP CLIC1 LALBA ACVRL1 NR1D1 NR2C2 FASN CSNK1E CDKN2C ALPP PIK3CA DARS2 CENPE ERBB2 PAX8 GSR UBR2 PCMT1 ITGAX TOM1 PPBP HNRNPK CDCA8 SKAP1 IL6ST BPTF GOPC PUM1 KIF1B OTUB2 ACTB LTC4S PSEN1 CSF3 TRIM24 IL2RA SAE1 HLA-DRA NEDD4 KDM4A ERP29 CEACAM5 CIB1 DLD WEE1 CXCR1 GLUL TGFB3 SERPINC1 U2AF2 PRDX2 OXSR1 CD55 TNF SUMF2 FYB1 DNAJC30 VAV1 PLEC CTDSP2 CA1 SNRPC KLRC1 S100A12 CUX2 CTBP2 SPOP CASP6 GRIP2 GTF2B UGP2 GCDH KITLG SPC24 S100A10 CD5 FGF1 VEGFB PLA2G4A PES1 MAPK1 SPAST AKR7A3 TEAD2 APOBEC3G ARHGAP21 NAE1 IL21 WDR5 GRB7 GLUD1 YWHAQ YBX1 POLI LYZ MAOA HUWE1 CDC42 RAD23A MEF2B CBL LILRB1 GOT1 ERI1 POLL NOS3 GTF2IRD2B KNG1 FLNB NEDD4L ANXA6 UGT2B7 DDX6 NR3C2 RGS12 IRS1 DYRK1A ERCC1 ANG SNRPB CDC25B CD46 G6PD GTF2H5 SOCS2 UBE2N PARP15 GNPDA1 TIAL1 AK4 ARHGDIA BCAT2 SRP14 HMGCS1 EHMT1 DTYMK RANBP2 CDK5 TXN2 AFF1 MICAL3 NME2 RAP1B SRP9 DNM3 SEC24D HLTF EMSY PAFAH1B2 PSMD4 MAPK13 CHN2 RAN ODC1 FDX1 PDHX BMPR2 EPHX2 EGLN1 MAPK10 RASA1 AP2B1 ITGA2B FBP2 PIM1 ACTN2 SIRT3 DECR1 TLR3 IQGAP2 MMP7 RAC3 ARHGAP5 FBP1 KCNK4 THBS2 PARG BCKDHA BTK UBA2 AURKA CD81 OPRL1 CD44 ATXN3 MYBPC1 DNM2 ARF6 TNC CDK6 IL17A SEPHS1 IL18 ALDH2 PDGFB RAB1A RAE1 MAF1 B2M GRIA2 HDAC3 MGMT SOD1 FLT1 RPS6KA5 YWHAH IGF1R CRHR1 PIP4K2A POU2F1 FH FRS3 EXOSC2 EXOSC9 P4HB RFC1 SRPRA CPSF6 MET EIF4E2 NHERF2 UROS VCL SIRT5 HSPA5 MBL2 SLC9A1 ILK ARHGEF1 IQGAP1 BST1 SAT1 IVD CENPB ATAT1 HBA1 PTPRF FLT3 TXNL4A PPP1CA CHEK1 OTC SNU13 C5 CBS POLG2 RBM11 ITGB1 PGD APP DMD CSDE1 CCNT1 ITGB1BP1 SEC23A HDLBP NR1H3 SYNJ2BP ACOT13 PTPRS RRAS MZF1 MED25 SMAD3 UBR1 DDX5 CASP7 NME1 ARSA PACSIN2 HNRNPM TLR2 ANTXR2 FGF13 SRGAP2 TOP2A CST3 COL4A1 PTK2 FARS2 OSBPL8 TP73 UMPS CTTN DGKA NT5E F10 MRE11 MEN1 MTHFD1 OCLN ANXA4 NF2 CRABP2 DDX19B PTPN1 AHSP NCF4 PAX5 FGF19 PKM MYL6B RAC1 BCL2A1 BAK1 PTPN4 TYMS TNKS FCN3 AKR1A1 GZMH MSLN CXCR4 ITGA1 DAO TPT1 NTF3 NQO1 BANF1 DVL2 GAS6 DUSP26 WAS PEBP1 AMY2A KIF23 ELOC DCLK1 PRKAB2 GSTM4 INPPL1 PPIE CD1B PRDM2 PTGES3 H1-10 PPIC GZMB KRAS GBA1 VHL NHERF4 GGA1 DUSP5 TP53 ETFA S100A5 NCF2 RAB8A MACROH2A1 ESRRG HADH CCL3 BRD4 RARG SH2D1A B4GALT1 SELL EHD1 RANBP1 CES1 NCR3 TF CTSL HNRNPA1 ACOT7 AGA ZC3HAV1 CD38 PTP4A3 GZMM BCHE SEC24B PPARG DCX NUP98 RGS5 RALGPS1 DCK RAC2 AASDHPPT HLA-A THBS1 SENP1 FTL ALB UTRN COL3A1 UGDH A2M HSD11B1 PPIL1 NEK2 GCK ABO CCS FXN CHFR ACTA1 DSCAML1 PTPN2 TXNDC5 ADAR MS4A1 POLD3 SULT1A2 TOM1L1 HBG1 SRPK1 RAP2A AKR1B1 LONP1 ICAM1 ENO3 PTPRO IL1B SPDEF DUSP4 YWHAB IFNA2 ALDOC PAK4 HMOX1 MYH7 AP1G2 CNTN1 SKP2 MYOM1 DPYSL5 RADIL RAD52 SERPINB3 NCF1 RRAGC KIF3B VCP DNM1 TNFSF14 TXNRD1 TNFRSF6B GSTA1 ABL2 KIF1A MMP2 UROD ALDH3A1 RAB2A VPS29 ESRRA SETD7 SEC24C CXCL1 PRSS8 AGT BLM TNFAIP3 SENP8 FN1 MALT1 TNFSF15 RAF1 MMP14 GNAI3 NEO1 CTSD MEF2A DCTN6 GLMN DOCK9 NTNG1 CREG1 RBBP7 KLRD1 FABP2 FKBP8 CNOT1 TTK ATG4A MADCAM1 PBRM1 NUP214 SUMO3 SHBG PTPRE ERCC3 PPIG CFLAR SNX9 IGFBP4 CYP2C8 ABL1 ELAVL4 OLR1 B3GAT3 UBE2K FCAR BCL2L1 TERF2 LHPP MMP3 GRK2 RALGDS INSR LCN2 C8A FARSA HSPA2 ALKBH2 HCK SFSWAP LMAN1 SH2D3C HLA-DOA PRKCA F7 GRN BRCA1 NAGA PYCR1 S100A9 GNAI1 DAPK2 NPR3 ROBO2 AKT2 SELE RNF4 PEX14 COPZ1 CUL5 MMP10 LNX1 NR4A2 PTPRJ ERN1 AP2S1 TNFRSF1B UPF1 EFNA5 RUNX1T1 SMS SPARC YTHDC1 SULT2B1 BCL3 NQO2 RABIF HSP90AA1 NPM1 RBBP6 PDE4A CCNA2 RGS7 S100A7 BIRC5 RGS18 STAMBP PTPN6 KIAA0319L NCBP2 CD1A AP2M1 AZGP1 KPNA1 FHL1 RAB27B NHERF1 RPE SMAD4 NR5A2 ALDOB BSG RB1 TP63 DUSP2 FOXP2 CLIP1 EXOSC10 GLRX5 HK3 LGALS9 KIF2C ARHGEF7 XRCC1 PYGO1 PCBP2 BCAM MECP2 MAX RARA TNKS2 IL15 METTL16 UBTF REG3A NCOA1 RAB7A NFATC2 UBE2L6 KLF5 SERPINA12 ACAP1 MAGI2 CPM AP1G1 IPO13 ALDH4A1 ALDH18A1 ITGB2 MAPK14 PDE5A CFL1 LIF CCNDBP1 FDPS ACP3 CCL2 MDH2 TUBG1 FKBP14 IL21R MAT2B CSNK2A1 PRLR CD40 WBP4 GALE RALB ECI2 PDCD6IP MPDZ CD74 MARK3 CLIC3 ALOX5 LDHB DHPS PSIP1 F5 PNLIP KAT8 KDR UNG TLR4 RPSA MMP12 TXN AKR1C1 XPO5 CKMT1A EPOR NECTIN1 EBF3 EPB41 STING1 CHRNB2 CBLB GUCY1B1 PYGM USP7 ACVR1 FOLH1 KDM1B SRY CTDSPL PLG ELANE TNPO1 PPFIA2 MAOB GAD2 ITGB3 TXNL1 PPIF RELA ROR2 FTH1 HSPG2 RNF17 KRIT1 ANXA3 FECH UBA52 PPP3CA CUTA C6 SGK1 SAP30 CXADR IFIT5 RNASE1 RECQL4 HK2 ACADVL ENO1 MYH9 NMT1 PDIA6 IDE GART NUDT1 RHOC USP2
Column: pcbi.1005522.s001.xlsx-TableS1-gene_1
Caption: Overall, 23,148 pairs of proteins shared at least one putative binding site (see Supporting **S1 Data**)  Pairs of proteins with similar cavities, together with cavity specifications, are available at the file SuppData1.xlsx.(XLSX)  Click here for additional data file

Genes (2129): MAOA NLRP1 PLAAT4 MICA NFATC2IP IL10RB GAS6 SPTA1 ARHGEF12 AGT LIF SELE GSTA1 RAP1A PARG CISD2 PGD FKBP8 NUDT1 SEC23A PTPN18 SPTAN1 AK5 USP16 HINT1 U2AF1 MAPKAPK2 POT1 TBK1 MMP3 GNAI3 CDK5R1 MAOB STK24 CASP1 FSHB CUTA HBA1 FARSB UBC HLA-DMB FOXP2 PHF8 CCL4 PLEC CPA4 YWHAE DAAM1 GNPDA1 NR1H3 PSMF1 PRDM4 RXRB GABARAP FGG ANKRA2 POLL AKR1A1 H2BC26 KDM4D MAST2 PDPK1 MSLN YWHAG SELP AXL FOXK2 NFYB AP2M1 TPI1 SULT4A1 UNG AGER RRAGC BACE1 PPP2R2A PLXNB1 SH2D1A GOPC CAPN7 HTRA1 MAX HSPG2 GCDH IFNGR1 PPIF SF3A3 VPREB1 RORC MID2 CARHSP1 HGFAC LDHB WARS1 OS9 COLEC12 PPP1R13L NTRK3 XPA SMAP1 NR2C2 GRIA2 TFF3 PTPN2 ATIC PPIE ZFAT RAPGEF5 GNAI1 FIGNL1 WHRN PGLYRP3 SETD6 POGZ PAH UPP1 BTRC USP7 ERP29 ZC3H12A SCRIB CENPE NAGK MCPH1 MAPRE3 PPP5C L3MBTL3 GABARAPL1 CDK2 ROCK1 C4B PRPS1 SPC24 PNPT1 CA1 CTDSP1 DCPS MPO BRDT NIP7 HLA-C MCM6 SNCA ERI1 PPP2R5C SUMO2 NT5C NEDD4L PTPRC TLR1 GINS2 NHERF4 FH GRM3 FAF1 TNFRSF1B BARD1 LCN1 TDRKH HUWE1 MAGI3 CISD1 SERPINI1 EIF4A1 REV1 ARHGAP9 SNRPD1 DDX5 PANK1 RNF113B SPIN1 GOLGA4 SKP2 BTK NT5C2 SMYD2 DACH1 KIF2C RAP1GAP KMT2A P4HB CCND1 TOP2A ZFP36L2 CCL5 FMR1 HSPA5 MAPK8 AFAP1L2 S100A2 MSL2 MMP12 CLIP2 CRKL S100A6 RRAGD NRP1 CUL4B ENO3 GEM PDE6C CALCRL PRLR RBX1 SUN2 DUT SVIL RASSF8 CRYBB1 RNPC3 BRPF1 IVD BMP2 ATRX PDIA3 NUP133 SNTB2 SHBG PEBP1 PDE5A UAP1 ADAMTS5 ADAT2 IFIT5 RBBP6 LGALSL RAB35 BMP7 NAMPT TERF2IP IL2RB H2BC11 ZHX1 NCK1 DLC1 TBCC BCAM UBE2L3 CENPA TNFSF13B JMJD6 RWDD3 PRNP UNC119 CA9 DPP7 GSR MORF4L1 GGA2 HLA-DRB5 IL4R CAMK2B NUDT6 GALM SIRT6 LCP2 HARS1 DCK FCGR2B TSN BLMH PCLO MYOT PTPRN2 TARBP2 CST3 COG4 RHOA ZC3HAV1 DUSP19 MVB12B PUM2 NCR1 UBAP1 CRABP2 DSCAML1 FLT1 UBE2D3 MECP2 FN1 CKB GMPS H4C1 UBE2V2 SNUPN GBA1 RAPGEFL1 HBG2 PDK1 CUL1 S100A5 RRM2 U2AF2 P4HA1 SLK AZGP1 PNMT SKI EDA HPD VCP EEF1G GDF2 NCF4 TNFAIP3 GRB7 SND1 ANK2 ABO OTUB1 TNC DGUOK CREBBP IGF1R GART TIA1 BCHE ACTB RTF1 KIF1A CYGB L3MBTL1 MAPK14 TXN TNIK VWF FGD3 SCAF8 ELOB GALNT2 PLA2G4A DDX18 PHAX PRKCI ABL2 HNRNPM MAP3K5 PC HSCB DHFR CTSA SQSTM1 NSMCE3 BCL2A1 ZAP70 GAD1 QPRT SETD7 GTF2IRD1 ERBIN DYNLL1 RNF2 DYNLRB1 RBM23 PTPN22 UROS RAB11B SULT1B1 IL7 UBE2G2 GATM PRTFDC1 TJP1 FLNA GM2A S100A4 BCAT1 GTF2H2 AKR1B1 PLA2G7 PLK1 CEL EGFR CAMK1D C2 HLTF PYGO1 HNRNPF ESR2 CTSL RABGEF1 LILRB1 BCL2L10 IL10 EEA1 IDI1 MAPK3 PIN4 PTK2 LPA UBE2K NR1D1 CIAPIN1 RNGTT SORT1 AHCY FAS FGF8 GRM5 MAPK10 RMI1 YWHAZ PICK1 RAB21 BRCA1 TNFRSF1A PTPRF IL1R1 SPTBN1 FCN3 ERCC3 SRPK1 RBM5 HLA-B SERPINE2 SCO1 PECR HDAC8 PTPN6 MYBPC2 PRTN3 AK6 DNMT3A GMDS MAF1 GLA GRK6 SKAP1 SRSF1 MMAA ZNF24 CDC20 KLF5 ITGB1 SNX33 H2AC4 DHX58 ITGB3 PPM1K EFNA1 RACGAP1 CAMK2D GZMM TAB2 F7 POLG THAP1 HMGCS1 PCBP1 MME EHD1 UROD CDK16 AP2B1 FDX1 SLC3A2 RBP4 APLP1 VAV2 RANBP1 F5 PRSS1 CSNK2A1 CAPN2 GNE TP53I3 MCEE CDKN2D SEMA4D PDK4 KMT5A APEX1 KAT5 TOB1 LHPP CSTA PGC KARS1 KCNK4 FKBP5 ADA2 FAP PIK3CG TKT DAPK1 CLK2 YARS2 PTPRR MAPK11 ZBTB21 ISG15 EGLN1 SRR NTRK2 IL1R2 PLCE1 TRIM24 S100A9 PLAU EPHX2 LIG4 PRIM2 MTPAP UHRF2 HBG1 ARF6 TGM3 C6 POFUT2 ITGB4 PIN1 BCL2 RARG PABPC1 KIR2DL2 GSK3B LAIR1 ALDOB UBE2N PTPRB MAP2K2 TMX1 PTPRS AP2S1 RANBP3 CD55 DMD FABP2 PLG ARSA PPCDC APPL2 PLEKHM2 SYAP1 RHOU PLCB3 IQGAP3 AKR1C2 FBXL5 RUNX1T1 DNMT3L NBEA VPS29 KEAP1 CRAT BLVRA TGFB3 EBF1 SFSWAP RNASEH1 GATA3 MAPRE1 CD40 CKM PALB2 KDM1A PCNA MAP1LC3A WAS S100A3 DPYSL2 NSD3 GSTK1 BAG5 GSN GRN PELI2 CDK7 LDHA IL6R INSR ATG4A CMPK1 FASN HIF1AN SCIN KIT POLR3F PPP1CA FOLH1 NCF2 RAD52 PEX5 SMS KDM8 ADRB2 SNRPB2 UTRN PCBP2 PARP15 EMSY KDM1B NECTIN1 B3GAT1 ELAVL4 APOBEC2 TERF1 NFKB1 PMS2 LACTB2 RAC3 FANCL ALKBH2 OTUD5 MTERF1 PKP1 APOD MAGOHB KIR2DL1 APP NAB1 IGF2BP1 WRN SRXN1 GRIP2 PEX19 ALDH5A1 KAT2B GZMH SOS1 MPZ MBTD1 ITGB2 UFC1 DNAJA3 KLK4 CBS ARID5B SRP9 NOS3 DUSP10 SAE1 FGFR1 SELL ANXA2 FKBP1A C8B SEPSECS A2M MGMT ERCC4 CHD4 CNOT7 RCOR1 RAB5B BST2 ARFGAP3 FOXC2 HNF1B GSTM4 CA2 DBT NTNG1 GMEB1 TPSAB1 YARS1 CXCR4 SUMO1 KDR DNM3 YWHAB KHK N4BP2 UEVLD NAGA TIAL1 MMP7 RBM19 ATXN3L LONP1 CD59 LIMS1 SNRPD2 GTF2H5 LGALS7 FKBP4 SPINK7 HFE SNRPB PPIB PDE4A VRK1 IQGAP2 NPM1 RGS18 IL19 BIRC2 HEXB AIF1L AMBP FBP2 NTRK1 USP21 ITGAL KMT2C NR1I3 ARHGAP1 CCL3 ROBO2 HEXA KCNIP1 C7 MEF2A RAD9A MMAB TMX2 PLS3 PATL1 CD80 CXADR PARP14 NOTCH1 SATB2 PGR SENP2 LCK TNF PSMD7 TRAF3 HSPA2 IFIT2 NOSTRIN ERBB2 RGS7 PYGM MAP3K3 WWP1 PKLR CD1D NCOR2 NT5E KRAS LRP6 SMG6 HDAC4 G6PD CD38 NUDT21 CYP51A1 STAM GOT1 F2 RRM1 CFP ARL5A ALDH2 FDPS CD5 TGFBR1 SATB1 ADAM17 TXN2 ANGPT2 ARHGEF4 DNAJC30 HLA-DRB1 FNDC3A GGA3 CLIC4 CD209 HDAC7 ELOC FHL1 TRIP4 FBN1 TOP1 TFPI2 PRPF8 USP5 TIGIT UBA52 MAFA PADI4 MAPK1 NUP214 ZFP64 TPSB2 NDRG2 HHIP LHX9 SHH ANAPC7 IFI16 KDM4C PTH1R ME2 PYGL CTH NR3C2 TP53 SRSF3 GPX7 SNU13 RNH1 SUPV3L1 AGO1 THOP1 F10 CERT1 PPIL1 HTT HCK RAF1 IL6 CNTN1 CD44 EIF4E FKBP3 NLRP7 CTSD CSK IHH SFTPD CGB2 NOTCH2 GPD1 C1QB OGT KDM5D CAMK2G GRB2 UHRF1 AMY2A IFNL1 ATAD2B DYRK2 COL18A1 MMP9 HESX1 RGS12 ZEB2 WWC1 PSAP HCFC1 POLB ARHGEF1 TASP1 DARS2 HK1 MAP2K4 CLINT1 KYAT1 DECR1 SERPINA5 CCNB1 FGFR2 SNRPF PSPH PTPN9 IFNAR2 REG3A IL34 HGD ADAR KCNIP3 CDKL1 GZMB RPL10 UPF2 IRF5 PRDX1 UPF3B SRP19 SREBF2 AGA SYMPK RFC1 RUVBL2 ACADS NFRKB SH3GL2 PAFAH1B2 PDIA6 ETF1 FES SERPINA1 HK2 DCXR GAD2 RBKS PTPN4 CETN2 PPP3CA IRF3 GPSM2 BCKDHB ANXA5 MARF1 CCL14 DCC VEGFB TNK2 FUT8 CCNA2 SYT1 ZFYVE27 ALDH3A1 JAK2 SEPHS1 ASCC2 GSTM2 ARHGAP21 CFL1 DDAH1 STK11 COL4A1 CBLB SNRPE PTP4A3 CAND1 CDC34 ANXA8 CYP3A4 MAGOH BMPR2 OLR1 ORC6 NME2 CYP2E1 PDE10A HCN4 SENP8 ACVR1 FCN2 GINS3 ARL2BP DPP3 HMGCR AKT2 PPARA TOP2B KAT8 DUSP26 DPP4 MAT2B IL1B CYP2C8 C5 ROR2 MSN CFTR KIF23 DUSP4 PPP2CA IRAK4 PDHA1 BTLA ACE2 TP53BP1 STAP1 FST EPHA3 EPAS1 PTPA CR1 PDHB CNOT9 NTMT1 TXNL4A CBFB SEPTIN7 LANCL1 EXOSC8 CSNK2B TREM1 NECTIN2 MAST1 FARSA VTI1B CYLD PRSS3 NQO1 PACSIN1 GFPT1 RAB7A ASAP3 TUBG1 RBP2 RIGI TACR1 C4A SNF8 FTH1 ITPKA NTF3 RPA2 KIAA0319L PTPRG MAD2L1 SOD2 CCND3 UBA3 PARK7 CTDSPL NUF2 RASA1 CUL3 FGF2 PDLIM4 PARP12 AGFG1 SMURF1 PSIP1 ELMO1 GLYR1 NHERF2 DNM1 RUNX1 FNTA CCNH DNMT3B ARL1 LCN2 IMPDH2 UBE2I BRD3 PLCG1 MICAL3 CASP2 PLAAT3 ANG ACVRL1 ACAA1 SF3B1 CD58 IL5RA KDM2A MAD2L2 PDCD6IP CDC42BPB CD86 RNF146 TRAPPC6B HLA-A OXSM MTERF4 LMAN1 PF4 PLXND1 EIF4E2 DDR2 DNAJB1 DNMT1 SMN1 CASP6 BIRC6 H3-3A LMO2 IMPA2 AOC3 PTPN5 GTF2IRD2B IL20 RAP2A ARNT CLPP RPL30 STAR TGFB1 PAX6 RBM8A CYFIP1 PDK2 IGFBP4 THBS2 CALM1 CDK4 CHEK2 ASF1A ELOA DNM2 GSTA3 PAX8 DCUN1D3 CCL24 ACP3 MSH2 CD40LG MVK UBE2W VCL HRAS GRM1 RAP1B VDR OSBPL8 CTLA4 FCGRT RBBP7 UGP2 SRP14 SMAD2 H2AZ1 SULT1E1 TNFSF18 GH1 ZNF512B DDB2 NR4A2 S100A8 IRS1 C3 CSF3 MANF PYCR1 HLA-G FHOD1 GRIK1 AFDN CD180 CHRNB2 CSF1R VPS36 GIPC2 DAXX RET SYNJ2BP DHRS4 CPB2 YTHDC1 RBM4 XIAP MOB1A RALGDS BST1 NXT1 PLEKHB2 LYZ GRK2 ARSB CRYAB RNF25 SPAST GP6 BDNF RGS5 IDH1 CCL7 MTOR EPB41 KHDC4 EIF2B1 DDIT4 KAT6A BCKDHA ARG1 DCTN1 MEN1 MSL3 CSAD NQO2 SNRPD3 PTBP1 DLAT GAPDH ADAM22 NCOA5 MYD88 CBL DDX41 MMP1 PTPRZ1 ASH1L CKS1B MDH2 CDC42 BPTF FBP1 GFUS DUSP9 APBA1 CDK8 RAB9B H3C15 RAC1 GBP1 CAB39L AURKA TTR USP13 TIMM9 PPM1A DSP H3-5 HSD17B4 MALT1 INHBA UMPS ACACA IL16 IPO13 APAF1 COL3A1 AHSP ZDHHC17 MTAP RPE FHL2 ARHGEF7 KPNB1 GGA1 CD46 ATXN3 API5 RELA ODC1 ITGA1 PTP4A1 RHOQ SCLY TERF2 CDCA8 LIMA1 BTN3A1 ASH2L SUMF1 FKBP1B PRDX2 TBX1 EMILIN1 ACAP1 CTNNA1 HNRNPH2 AGO2 SMURF2 RARB FLCN CHP1 LTC4S GINS4 ERAP1 RNASEL ERBB4 SULT1A2 REN BAX HNRNPA1 NECTIN4 NCAM1 AKR7A2 PRKAG1 PCSK9 AKT1 PIWIL1 TTK DCUN1D1 ETS1 PDK3 ALOX5 PRDX4 MAGI2 SRSF7 DAO GP1BA APOE PLAT RECQL FGA CD1B HDAC6 FDFT1 ITGAV BAZ2B SETMAR KDM5A ZSWIM2 MIF QPCTL MADCAM1 YWHAQ UBE2V1 BRAF CABP1 LARS1 EPOR CAB39 FCER2 ZBP1 NANOGP8 SETD3 PSEN1 ALK RB1 BAK1 BRD1 GNB1 ICAM1 DVL2 IL22RA2 MACROD1 PASK GLRX5 CD4 EIF2AK3 THBS1 HMGCL RPS6KB1 RBCK1 RUVBL1 TRIM32 MASP1 CAT GALNS CXCL8 PIWIL2 NPR3 MDC1 MAP2K5 TBC1D4 TXNRD1 RPGRIP1L FGF1 TAB1 ARHGEF25 MGLL BAIAP2 H1-10 BHMT SMAD3 BIRC7 XRCC1 BROX ESR1 UCHL5 TPT1 BPGM MPG ACTA1 ALOX12 PPBP IL17F HSD17B10 H3-7 SNRPA BID PSAT1 BMPR1A ACOT2 CNTF KDM4A DLD VPS35 SET RAB2A BCL3 FNTB NR1H2 COMMD1 UBR2 HSD17B14 NAA50 ILK PKM RBM41 ADSL MYH7 NR3C1 TSG101 THRB EPS15 RGS2 CDH13 CCM2 APOH CLK3 PTK2B ADSS2 USP14 PHPT1 UPP2 CFH ACHE F11 JAK1 CSF1 MYO10 TXNDC5 CAPN1 ARID1B PRDM2 PRKACA BIRC5 RNF17 CHD1 SENP7 RHOC DRG1 EXOSC10 CNOT6L PARP10 ERCC1 DLG2 KLF10 IL7R RNF41 ZZZ3 CPM PNP RNASE2 RRAS2 CSF2RB HMOX1 ALDH4A1 BTG2 EIF4A2 STING1 PARVA FECH GTF2F1 GSTM1 ZFP28 B2M PPARD MYOM1 SUFU WDR5 GEMIN6 FLI1 F9 GAMT MAPKAP1 FGF13 UBE2M FCGR2A SKP1 CASP9 YWHAH HNRNPK CDK9 RBPJ RALA MPP1 ANK1 TTN SPIRE1 MTHFS RNF111 SYTL4 IGF2R TDG CLEC4M ACADM CSNK2A2 PRKCQ TYMP DDC GBA3 RXRG ECHS1 HMOX2 DPF3 PLA2G2A MCL1 MMP2 GC PPIA GPI ING1 OAS1 B4GALT1 LIG1 ADH1B EIF1AD NEDD4 AKR1C1 BBOX1 TIMP1 DUSP5 DYRK1A HGF MRE11 SIRT5 TMEM14A EIF4A3 VRK2 CHI3L2 AFG3L2 IL23A DNMBP CHKB IFT25 RPS6KA3 PTPRD MTMR2 NBR1 TYMS IMPA1 KCND3 TCEA2 IL21 POLI ARHGDIA MED25 ADH7 NR1H4 PUM1 PTPN7 KLRD1 HBB MYSM1 C1QC NCR3LG1 KLK3 POLK USP15 TRIM34 TJP2 SERPINC1 RBBP4 RNASE3 EPRS1 SOCS4 ECI2 STAT1 RPA1 ERN1 CES1 IL21R SRY RAB28 GYG1 AIMP2 IL20RA KIF11 PFKFB3 DLG1 UBB AFF1 APC VPS4A UNC45A MDM2 CSNK1E IST1 NRP2 MMACHC IL18 PRKCH JUP BLM KCTD5 MAP2K1 SMAD4 DPP6 ETFA ACTN2 UBA2 SPTB SYK SIGLEC7 MBNL1 TRADD MYOF FCHO2 CFI H3C1 RAB4B MCTS1 TECR ADH4 DDX39B ENPP1 STEAP3 PSMD4 SENP1 RAVER1 GSTP1 PBRM1 TF DOCK9 SETDB1 STARD13 EHMT2 KIF18A HIGD1A ADH1A TNFRSF4 TRAF6 IFNG INPP5B S100A1 NAE1 SEPTIN3 FCER1A GADD45G SDCBP UBE2D1 PRKD2 PRPF31 FABP3 CTSS CDT1 MKNK2 POLR3C MMP8 SMARCA2 DDX19B AGAP2 PLAUR MAGI1 BCL2L1 DDB1 CNTN3 FEN1 MTHFD1 C8A LRPAP1 TNFSF14 PIK3R1 MTMR6 RAB5A PTPN3 ELANE PRKCD LAMTOR3 ARHGAP5 AGR3 GLS WEE1 AASDHPPT CDKN2C NCF1 HBE1 PDCD10 PALS1 DOCK1 HADH S100B IL4 MEMO1 DCUN1D2 OPRL1 GLB1 HSPA1A RAB11A NNMT SMYD3 GPC1 RPS27A AAMDC FANCE MRTFA NUDT5 SERPINA12 IFIH1 NME1 ATL1 SNX17 UBLCP1 SCMH1 CFD SEC24D PATJ DDR1 CTSB ACADSB HDGFL2 EME1 SRI PFN2 CUL7 AQP1 MET ITPK1 PPP2R1A RPSA RRM2B FRMPD1 HSF1 BRD2 ACVR2A ACLY XPO5 IGF2 CYP11A1 PLEK TBX5 TRAPPC4 MERTK NUB1 KMT2E ANTXR2 RBM12 DUSP2 NR1D2 SBDS PPP1CC VEGFA GZMA LTF GNMT TK1 RAN PEPD RALGPS1 PIK3CA SSB FERMT2 F3 TLR3 KLK7 AKT3 MYBPC1 SSBP1 RAB1A HYDIN CCL13 PRL ACTN4 ALOX5AP TAX1BP3 FCAR PLEK2 SERPINB5 OXSR1 GPHN FRAT1 CD274 NUP98 RAPGEF6 APCS RAB1B DGCR8 HEBP2 POLD2 DPEP1 IGHMBP2 SRM H3-4 IQGAP1 TNS2 HNRNPC SORD CTSK TALDO1 ARFGEF2 INS SULT2A1 PRKCB NMNAT1 OBSCN NLRP3 EPHA2 POLD3 IGK PROS1 EFNB2 ITK CDC37 FLT3 PDE4D KHSRP FLT3LG MTCP1 DNAJB9 GLRX2 FLNC POLA2 TLR2 ERBB3 XRCC4 CRK S100A16 ARFIP2 CHMP1B BCL2L2 ALB PTPRJ CUL5 POLM OCRL ALPP IDE APOBEC3C NTPCR LINGO1 TSEN15 NAIP NCOA1 NR1I2 ACVR2B VLDLR VCAM1 CHFR CASP7 PTGES3 APPL1 CSNK1D JAK3 SRGAP2 BCAT2 PPARG HLA-DMA RANBP2 PCYT2 DOCK2 CTPS2 ACAT1 UPF1 TH RHEB CRYGD FGB SRP54 SNX9 TRAF2 COPG1 POLG2 SEC24B EHMT1 ADPRS CDK5 UBE2D2 ARID4A NKTR NHEJ1 ATP6AP2 PIP4K2C PIK3C2A ATG5 SMAD1 ITGAX HSP90AB1 ATAT1 CDH1 ERP27 PPP3R1 AMY1A RORA PPIC TNFSF10 PARP1 S100A12 RADIL CTCF PJA1 GLUL SRC COPZ1 MTERF3 GHR IL2 BACE2 HMGCS2 DIRAS2 KLC2 PPIH THBD S100A10 EP300 TOLLIP NPC1L1 MCFD2 NANOG GUSB CSF2 TBC1D20 GPX4 GDA PPT1 ANXA4 HBZ NNT RXFP1 NUP107 KAT2A OGG1 IL17A CDON IL12B DIMT1 SMG7 TNPO1 CXCL12 NMT1 CDK6 SKA2 UGDH NRCAM ING4 SEC24C GJB2 TEAD2 F8 OTUB2 VHL TNKS2 CRHR1 RIOX1 NOS2 NLRP12 CHKA ITSN2 NMRAL1 HDLBP TNKS SNRPG RXRA GDNF KLK6 SLIT2 RALB ITGAM SIRPA NCBP2 TP63 HSD11B1 PIM1 FYN PRDX5 TIAM1 PTPRE IL1RAP WIF1 E2F1 CD14 MAPKAPK3 GTF2B OASL CIB1 NF2 HASPIN EXOSC3 DTYMK MIA RAD51 NTNG2 FADD MMUT IL10RA SRF EIF2S1 RABIF ZBTB33 TNNC1 ATAD2 NELFE METTL16 PTPRN PTPN13 RAB4A PARVB RPA3 CD2 NME3 SF1 CDC25B ANP32B NXF1 GLUD1 CLIP1 ACP5 VAT1L ST14 PDZK1 GINS1 OTC ACOT13 MAP3K14 CRYM TRIM5 ESRRG CTSC PGAM5 PIK3C3 SERPINE1 CUTC PPIL3 CANT1 CHD7 PHF2 FSCN1 RBM17 UCHL1 CYTH2 BACH2 LILRB4 DPYSL5 RFFL SUB1 IGF1 TRIP10 CRP SEPTIN6 NEO1 GALE ANTXR1 CTBP2 HLA-E IL2RG NLGN4X CDC25A PAX5 POLH KLRK1 AR PTPN11 GSPT1 CSNK1G3 EFNA5 GLO1 OBSL1 MLLT3 KCNAB2 SP100 IL2RA NT5C3A BRD4 FTL UBE2B HSPBP1 TOPBP1 PTPRM DAPK2 MBD1 RAC2 YBX1 TDP1 AHCYL2 SGF29 ADAMTS1 UCHL3 MMP13 RPS6KA5 RNASE1 PVR ITGA5 TUB PLEKHA6 APOBEC3G FKBP14 TGM2 PRSS8 SOD1 LCMT1 SMARCC1 ZBTB17 F13A1 CASKIN1 L3MBTL2 CTNNB1 CBX8 CHMP3 NEK2 CD8A LGALS3 BRPF3 RIMS2 USH1C NFATC2 ABL1 ITGB7 SOX2 SPON1 PDE4B FXN TAF5 UBE2S GLMN HLA-DRA PAK1 OCLN NADK PACSIN2 EBF3 ATG4B RAB8A HSP90AA1 GALK1 EPHA7 HK3 THRA KLHL11 QPCT EPHA4 NCBP1 SOX17 PDE3B MACROH2A2 SIRT3 TXK IL13RA2 CDKN3 ARL2 HNF4G GUCY1B1 CPEB3 NEDD8 MAPK13 KCNMA1 CHN2 CAMKK2 TGS1 SNRNP200 IL6ST RAB6A PPIG CASP3 BDH2 DHPS EXO1 AMPH UBE3A TRIM33 SUMO3 RIDA TFRC IL1RN RAE1 ITGA2B RAPH1 MAPK7 BIN1 NUDT16L1 CDY2A RARA ENO2 GRHPR S100A13 STRADA UBTF CD84 MITD1 ZKSCAN5 HPRT1 PTPN1 CASP8 PAK5 B3GAT3
Column: pcbi.1005522.s001.xlsx-TableS1-gene_2

Paper: PMC5490940
